Paper: PMC9598714
Gene lists read by software from the paper's tables and supplementary files (Rummagene). Names were converted to human gene symbols, whatever the organism studied; row order is not kept.

Column: antioxidants-11-01954.pdf-0-Gene_Name_1
Genes (11): METTL3, IL4, YTHDF2, YTHDF1, ALKBH5, IL6, IL10, METTL14, YTHDF3, GAPDH, FTO
